Paper: PMC5406874
Source: Rummagene, which extracts columns of genes from supplementary tables. Genes are given as human symbols even where the study used another organism, and not in the table's order.

Column: genes-08-00127.nxml--Gene_Symbol
Caption: referred to as “genes modulated only before treatment is reported in Table 5 and **Table 6**  Genes modulated only before treatment in AS patients-group 2. n.c.: not changedCTSWHCP5IGHA1LAIR1MILR1NCSTNCD3GPSEN2RORATCF3CXCR3GPX3NLRP3ARHGAP1ID1ITGB3CAMKK2MAP3K1STAT2TRIM23GUF1RALGDSTESPA1YME1L1TGFBRAP1SMAD5FUT8
Genes (25): ARHGAP1, CAMKK2, CD3G, CTSW, CXCR3, FUT8, GPX3, GUF1, ID1, ITGB3, LAIR1, MAP3K1, MILR1, NCSTN, NLRP3, PSEN2, RALGDS, RORA, SMAD5, STAT2, TCF3, TESPA1, TGFBRAP1, TRIM23, YME1L1
